Paper: PMC7109260
Source: Rummagene, which extracts columns of genes from supplementary tables. Genes are given as human symbols even where the study used another organism, and not in the table's order.

Column: fmolb-07-00034.nxml--Gene_1
Caption: as the resistance signature, denoted as NR61. The details of NR61 are shown in **Table 3**  Each pair of genes in NR61COBLPART1CHIC2TOX3SLC43A3ERGIC2CRNKL1DPM3CPVLBSPRYC5orf22LMO3FKBPLAIDAC17orf70IL17RCKLHL22
Genes (19): AGPAT2, B4GALT5, CIAPIN1, FZD6, GCLM, GTF2H3, MCAM, MMP16, NOS2, NOVA2, NUAK1, PLD2, PTPRA, RASL11B, SYDE1, TAS2R1, TBC1D4, TRIT1, UBTD1

Column: fmolb-07-00034.nxml--Gene_2
Genes (18): ACOX1, ADCY2, APLP1, ARL1, CKB, GNAQ, GTF2F1, HNRNPF, HSPA1L, IPO5, MAZ, NFIB, NUCB2, PBX1, PBX3, RBM3, RCAN1, RYR3

Column: fmolb-07-00034.nxml--Gene_1_1
Genes (18): BICRA, COPZ1, CPA3, DIPK1A, DUOX1, GCLM, GPX5, GRIA1, IGSF3, LAMA5, LETM1, MICALL2, MPPE1, STC1, TGFB3, TJP1, TMEM165, TPST2

Column: fmolb-07-00034.nxml--Gene_2_1
Genes (17): AKAP1, DCAF7, GCC2, IQGAP1, KAT7, PRP4K, RNF14, SMARCC1, SORBS2, SPAG5, SPOP, SST, TOX4, VAMP7, VEGFB, XPO7, ZNHIT3

Column: fmolb-07-00034.nxml--Gene_1_2
Genes (18): ACKR4, DIPK1A, DNAH2, GCLM, KREMEN2, LMAN2L, P3H1, PGGHG, RBP3, SEMA3F, SFXN3, SLC12A4, SLC28A1, SLC30A1, SMURF1, SULT2B1, TRAFD1, VRK2

Column: fmolb-07-00034.nxml--Gene_2_2
Genes (16): AIDA, BSPRY, C5orf22, CHIC2, COBL, CPVL, CRNKL1, DPM3, ERGIC2, FAAP100, FKBPL, IL17RC, KLHL22, LMO3, SLC43A3, TOX3
